Paper: PMC8450129 (part 2 of 3)
Source: Rummagene, which extracts columns of genes from supplementary tables. Genes are given as human symbols even where the study used another organism, and not in the table's order.

Column: CPR-54-e13098-s004.xlsx-Table_S3_Testis_enriched_genes-Unnamed_1
Caption: or specific genes from HPA dataset (The Human Protein Atlas, n = 2274, Table **S3**)  Table S3  Click here for additional data file
Genes (2194): AANAT, AARD, ABCC12, ABCG4, ABHD1, ACCSL, ACKR5, ACP4, ACR, ACRBP, ACRV1, ACSBG2, ACSL6, ACSM4, ACTL7A, ACTL7B, ACTL8, ACTL9, ACTRT1, ACTRT2, ACTRT3, ADAD1, ADAD2, ADAM18, ADAM2, ADAM20, ADAM21, ADAM29, ADAM30, ADAM32, ADAMTS20, ADCY10, ADGB, ADIG, AGBL2, AGBL5, AHRR, AJM1, AK8, AKAP1, AKAP14, AKAP19, AKAP3, AKAP4, AKNAD1, AKR1E2, ALLC, ALMS1, AMH, AMHR2, AMN1, ANHX, ANKAR, ANKEF1, ANKMY1, ANKRD18A, ANKRD18B, ANKRD20A1, ANKRD30A, ANKRD30B, ANKRD30BL, ANKRD31, ANKRD42, ANKRD45, ANKRD53, ANKRD55, ANKRD60, ANKRD61, ANKRD62, ANKRD7, ANO2, ANTXRL, APH1B, APOBEC4, APOL5, AQP5, ARGFX, ARHGAP28, ARHGAP39, ARL13A, ARL4A, ARL9, ARMC12, ARMC2, ARMC3, ARMH1, ARMH2, ARMS2, ARRDC5, ART3, ART5, ASB17, ASB9, ASF1B, ASPNAT, ASRGL1, ASZ1, ATF7IP2, ATP1A4, ATP23, ATP6V1E2, ATP8A2, ATP8B3, ATRIP, ATXN3L, AUNIP, AURKA, AURKC, AXDND1, AZIN2, BAG5, BANF2, BBIP1, BBOF1, BCL2L14, BEND2, BEND4, BHLHE23, BIRC5, BMP15, BNC1, BOD1L2, BOLL, BPIFA3, BPIFB3, BPY2, BPY2B, BPY2C, BRAP, BRCA2, BRDT, BRICD5, BRME1, BSX, BTBD16, BTBD18, BTG4, BUB1, BUB1B, C10orf120, C10orf53, C10orf62, C10orf67, C10orf90, C11orf42, C11orf65, C11orf71, C11orf91, C11orf97, C12orf42, C12orf56, C12orf60, C12orf71, C13orf42, C13orf46, C14orf39, C16orf46, C16orf78, C16orf86, C16orf90, C16orf95, C16orf96, C18orf54, C18orf63, C19orf18, C19orf67, C19orf81, C19orf84, C19orf85, C1QL4, C1QTNF9B, C1orf105, C1orf141, C1orf146, C1orf167, C1orf185, C1orf202, C1orf232, C1orf56, C1orf94, C20orf141, C20orf144, C20orf173, C22orf23, C22orf31, C22orf42, C2orf42, C2orf78, C2orf81, C2orf92, C3orf22, C3orf62, C4orf17, C4orf36, C4orf51, C5orf47, C5orf52, C5orf58, C6orf118, C6orf163, C6orf52, C7orf33, C7orf57, C8orf48, C8orf74, C8orf88, C8orf89, C8orf90, C9orf153, C9orf40, C9orf43, C9orf50, C9orf57, CABCOCO1, CABLES2, CABS1, CABYR, CACNA1B, CAGE1, CALHM3, CALR3, CAPN11, CAPZA3, CATSPER1, CATSPER2, CATSPER3, CATSPER4, CATSPERD, CATSPERE, CATSPERG, CATSPERH, CATSPERQ, CATSPERT, CATSPERZ, CAVIN3, CBLL2, CBX2, CBY2, CBY3, CC2D2B, CCDC110, CCDC112, CCDC116, CCDC121, CCDC13, CCDC136, CCDC144A, CCDC148, CCDC15, CCDC150, CCDC154, CCDC157, CCDC158, CCDC166, CCDC169, CCDC169-SOHLH2, CCDC172, CCDC175, CCDC178, CCDC179, CCDC180, CCDC181, CCDC182, CCDC183, CCDC185, CCDC187, CCDC188, CCDC192, CCDC196, CCDC197, CCDC200, CCDC27, CCDC33, CCDC34, CCDC38, CCDC40, CCDC42, CCDC54, CCDC60, CCDC62, CCDC63, CCDC7, CCDC70, CCDC73, CCDC74A, CCDC74B, CCDC83, CCDC87, CCDC88A, CCDC89, CCER1, CCHCR1, CCIN, CCNA1, CCNB2, CCNB3, CCNE2, CCT6B, CCT8L2, CD200R1L, CDC14A, CDC20, CDC20B, CDC25A, CDC25C, CDC42EP3, CDC45, CDCA2, CDCA5, CDCA8, CDKL2, CDKL3, CDKL4, CDKN3, CDRT15, CDRT15L2, CDRT4, CDX4, CDY1, CDY1B, CDY2A, CDY2B, CENPH, CENPK, CENPO, CENPS, CENPS-CORT, CENPU, CENPVL1, CENPVL2, CENPVL3, CENPW, CEP112, CEP170, CEP295NL, CEP41, CEP43, CEP55, CEP85L, CERS3, CETN1, CETN3, CFAP100, CFAP107, CFAP119, CFAP141, CFAP157, CFAP161, CFAP184, CFAP206, CFAP20DC, CFAP210, CFAP221, CFAP251, CFAP276, CFAP299, CFAP300, CFAP43, CFAP44, CFAP45, CFAP46, CFAP52, CFAP53, CFAP54, CFAP57, CFAP58, CFAP61, CFAP65, CFAP70, CFAP74, CFAP77, CFAP90, CFAP92, CFAP95, CFAP96, CFAP97D1, CFAP99, CGB2, CHCT1, CHD5, CHODL, CHRNB3, CHRNB4, CIB3, CIB4, CIBAR1, CILP2, CIMAP1A, CIMAP1C, CIMAP1D, CIMAP2, CIMIP1, CIMIP2A, CIMIP2C, CIMIP4, CIMIP6, CIMIP7, CITED1, CKS2, CLDN11, CLDN34, CLDN6, CLDND2, CLEC12B, CLEC18C, CLEC20A, CLEC9A, CLGN, CLPB, CLRN2, CLSPN, CMTM1, CMTM2, CNBD1, CNBD2, CNGA2, CNNM1, CNTD1, CNTROB, COIL, COL25A1, COX6B2, COX7B2, COX8C, COXFA4L3, CPA5, CPEB1, CPHXL, CPXCR1, CRACD, CRAT, CREM, CRISP2, CRYBA4, CRYGB, CRYGC, CSAG1, CSAG2, CSAG3, CSMD1, CSNK1A1L, CSNK2A2IP, CST8, CST9L, CSTL1, CT45A1, CT45A10, CT45A2, CT45A3, CT45A5, CT45A6, CT45A7, CT45A8, CT45A9, CT47A1, CT47A10, CT47A11, CT47A12, CT47A2, CT47A3, CT47A4, CT47A5, CT47A6, CT47A7, CT47A8, CT47A9, CT47B1, CT47C1, CT55, CT83, CTAG1A, CTAG1B, CTAG2, CTAGE1, CTAGE15, CTAGE6, CTAGE9, CTCFL, CTXN2, CXorf49, CXorf49B, CXorf51B, CXorf58, CXorf65, CXorf66, CYB5R2, CYLC1, CYLC2, CYP26C1, CYP2F1, DAW1, DAZ1, DAZ2, DAZ3, DAZ4, DAZL, DBF4, DBX1, DCAF12L1, DCAF12L2, DCAF4L1, DCAF4L2, DCAF8L1, DCAF8L2, DCC, DCDC2C, DCLK3, DCST1, DCST2, DCUN1D1, DCX, DDI1, DDIAS, DDX20, DDX25, DDX39A, DDX4, DDX43, DDX53, DEFB119, DEFB123, DEFB124, DEPDC1, DEPDC4, DEUP1, DHH, DIAPH3, DISP3, DKKL1, DLEC1, DLGAP2, DLX6, DMBX1, DMC1, DMP1, DMRT1, DMRT3, DMRTA2, DMRTB1, DMRTC2, DNAAF1, DNAAF11, DNAAF19, DNAAF2, DNAAF3, DNAAF6, DNAAF8, DNAH10, DNAH12, DNAH14, DNAH17, DNAH2, DNAH3, DNAH8, DNAI1, DNAI2, DNAI3, DNAI4, DNAI7, DNAJB13, DNAJB7, DNAJB8, DNAJC18, DNAJC27, DNAJC5B, DNAJC5G, DNAL1, DNALI1, DND1, DNHD1, DNMT3B, DOC2A, DOT1L, DPCD, DPEP2NB, DPEP3, DPPA2, DPPA3, DPPA5, DPY19L2, DRC1, DRC10, DRC11L, DRC2, DRC5, DRC7, DRC9, DRD3, DRG1, DRICH1, DSG4, DTL, DUSP15, DUSP21, DUX4, DUXB, DXO, DYDC1, DYNLRB2, DYNLT2, DYRK3, DYRK4, EBLN1, EFCAB10, EFCAB11, EFCAB12, EFCAB3, EFCAB5, EFCAB6, EFCAB8, EFCAB9, EFHB, EID3, EIF2S3B, EIF5A2, EIF5AL1, ELAVL2, ELOA2, ELP5, EME1, ENTHD1, EPHA10, EPHA6, EPHA8, EPPIN, EPPIN-WFDC6, EQTN, ERFE, ERICH2, ERICH3, ERICH6, ERICH6B, ERLN, ESCO2, ESR2, ESX1, ETDA, ETDB, ETNK2, ETV2, EVX2, EXD1, EXO1, EXOC1L, EZHIP, FABP12, FAM133A, FAM135B, FAM153A, FAM170A, FAM170B, FAM178B, FAM181A, FAM186A, FAM186B, FAM187A, FAM187B, FAM194C, FAM209A, FAM209B, FAM216A, FAM217A, FAM220A, FAM221B, FAM227A, FAM228A, FAM229A, FAM229B, FAM236A, FAM236B, FAM236C, FAM236D, FAM237A, FAM237B, FAM24A, FAM47A, FAM47B, FAM47C, FAM53A, FAM81B, FAM9A, FAM9B, FAM9C, FANCA, FANCD2, FANCD2OS, FANCI, FANK1, FATE1, FBF1, FBXL13, FBXO15, FBXO24, FBXO25, FBXO39, FBXO43, FBXO47, FBXW10, FBXW10B, FER1L5, FEZF1, FGF4, FHAD1, FHL5, FIBCD1, FIGLA, FIMP1, FKBP6, FLACC1, FMR1NB, FNDC11, FNDC7, FNDC8, FOXD4, FOXD4L1, FOXE3, FOXL3, FOXM1, FOXN4, FOXR1, FOXR2, FREY1, FRG2C, FRMPD1, FSCB, FSCN3, FSD1, FSHR, FSIP1, FSIP2, FTHL17, FTMT, FUZ, G2E3, G6PD, GAB4, GABRG3, GABRR1, GAGE1, GAGE10, GAGE12B, GAGE12C, GAGE12D, GAGE12E, GAGE12F, GAGE12H, GAGE12J, GAGE13, GAGE2A, GALNT8, GALNTL5, GALNTL6, GAPDHS, GARIN1A, GARIN1B, GARIN2, GARIN3, GARIN4, GARIN5A, GARIN5B, GARIN6, GBX1, GCNA, GDF9, GDPD4, GEN1, GFY, GGA1, GGN, GGTLC1, GGTLC2, GID4, GINS1, GINS2, GJA10, GJA8, GJA9, GK2, GK3, GKAP1, GLB1L, GLIPR1L1, GLIPR1L2, GLT6D1, GLUD2, GNG14, GNG2, GOLGA6A, GOLGA6B, GOLGA6C, GOLGA6D, GOLGA6L1, GOLGA6L10, GOLGA6L2, GOLGA6L22, GOLGA6L6, GOLGA6L7, GOLGA8F, GOLGA8G, GOLGA8H, GOLGA8J, GOLGA8K, GOLGA8O, GOLGA8S, GOLGA8T, GORASP2, GOT1L1, GPC2, GPC5, GPHB5, GPR135, GPR137, GPR156, GPR18, GPR19, GPR55, GRID2, GRK4, GRXCR2, GSC2, GSG1, GSG1L2, GSTA1, GSTA5, GSTM3, GSTT4, GTF2A1L, GTF2A2, GTSE1, GTSF1, GTSF1L, GUCA1A, H1-1, H1-6, H1-7, H1-8, H2AB1, H2AB3, H2AC1, H2AJ, H2AP, H2BC1, H2BW1, H2BW2, H3-4, H3-5, H3C1, H3C6, H3Y1, HASPIN, HBZ, HCN4, HDGFL1, HDGFL2, HEATR4, HEATR9, HEMGN, HENMT1, HERC5, HFM1, HHIPL2, HIGD2B, HIPK4, HJURP, HMGA2, HMGB4, HMGN5, HMHB1, HMMR, HORMAD1, HORMAD2, HOXB1, HROB, HSD17B3, HSF2BP, HSF5, HSFX2, HSFX3, HSFX4, HSFY1, HSFY2, HSPA1L, HSPA4L, HSPB9, HTR7, HUS1B, HYAL3, HYDIN, HYLS1, IFI27L1, IFNL2, IFNL3, IFT122, IFT140, IFT22, IFT70A, IFT88, IGBP1C, IGF2BP1, IGLL1, IGLON5, IGSF11, IHO1, IL13, IL13RA2, IL23A, IL25, IL31, IL4I1, IL5, ILDR2, INCA1, INHA, INO80C, INSL3, INSL6, INSM2, IPO4, IQANK1, IQCC, IQCF1, IQCF2, IQCF3, IQCF5, IQCF6, IQCH, IQCM, IQCN, IQUB, IRGC, ISG20L2, ISLR2, ISYNA1, ITPRIPL1, IZUMO1, IZUMO2, IZUMO3, IZUMO4, JHY, JPT1, KASH5, KATNAL2, KCNA10, KCNK13, KCNK18, KCNU1, KCTD19, KDM4D, KDM5B, KEL, KHDC1L, KHDC3L, KHDRBS3, KIAA1210, KIF15, KIF17, KIF18A, KIF20A, KIF23, KIF24, KIF27, KIF2B, KIF2C, KIF4B, KIF6, KIF9, KLF17, KLF18, KLHDC9, KLHL10, KLHL35, KNCN, KNL1, KNSTRN, KPNA2, KPNA5, KRABD1, KRT26, KRT72, KRT86, KRTAP12-4, KRTAP19-8, KRTAP20-1, KRTAP20-4, KRTAP21-1, KRTAP21-2, KRTAP5-7, KRTAP5-8, KRTAP5-9, LACTBL1, LAMA1, LAMC3, LARGE1, LBHD2, LCA5L, LCNL1, LDHAL6A, LDHAL6B, LDHC, LEKR1, LELP1, LEMD1, LETM2, LHCGR, LHX5, LHX9, LIAT1, LIN28A, LIPJ, LITAFD, LKAAEAR1, LMNTD1, LNP1, LOC100288966, LOC101059915, LOC102723532, LOC102723713, LOC122394732, LOC122455342, LOC127814297, LOC730098, LOXHD1, LPAR2, LPAR6, LRGUK, LRIT1, LRP2BP, LRP8, LRR1, LRRC18, LRRC27, LRRC34, LRRC36, LRRC37A, LRRC37A2, LRRC3B, LRRC3C, LRRC46, LRRC51, LRRC52, LRRC56, LRRC69, LRRC71, LRRC72, LRRC73, LRRC74A, LRRC9, LRRCC1, LRRD1, LRRIQ1, LRRIQ3, LRRIQ4, LRTM3, LRTOMT, LRWD1, LUZP4, LY6G6F-LY6G6D, LY6K, LYAR, LYG2, LYLDT1, LYPD4, LYZL1, LYZL2, LYZL4, LYZL6, M1AP, MAEL, MAGEA1, MAGEA11, MAGEA12, MAGEA2, MAGEA2B, MAGEA3, MAGEA4, MAGEA6, MAGEA9, MAGEA9B, MAGEB1, MAGEB10, MAGEB16, MAGEB17, MAGEB18, MAGEB2, MAGEB3, MAGEB4, MAGEB5, MAGEB6, MAGEB6B, MAGEC1, MAGEC2, MAGEC3, MAJIN, MAK, MANSC4, MARCHF10, MARCHF11, MBD3L1, MBD3L2, MBD3L2B, MBD3L3, MBD3L4, MBD3L5, MCF2, MCHR2, MCMDC2, MDGA2, MDH1B, MEA1, MED26, MEI1, MEI4, MEIG1, MEIKIN, MEIOB, MEIOC, MEIOSIN, MEX3B, MFSD6L, MGAT4C, MGAT4D, MIP, MISFA, MLF1, MLLT10, MMD2, MMEL1, MMP20, MND1, MNS1, MOK, MORC1, MORC2, MORN2, MORN3, MORN5, MOS, MOV10L1, MPC1L, MPC2, MPP7, MRGBP, MRGPRG, MRO, MROH2A, MROH2B, MROH7, MROH8, MROH9, MS4A13, MS4A14, MS4A18, MS4A5, MS4A6E, MSANTD1, MSH4, MTFR2, MTNR1A, MTNR1B, MYCBPAP, MYG1, MYO1H, MYO3A, NAA11, NAA80, NACA2, NANOG, NANOGNB, NANOGP8, NANOS2, NANOS3, NBPF3, NBPF4, NBPF6, NCAPH, NCBP2L, NDUFA13, NDUFAF7, NEK10, NEK2, NEK4, NEK5, NEU3, NEUROG1, NEUROG2, NFKBIB, NKAPL, NKX1-1, NKX2-4, NKX2-8, NLRP11, NLRP14, NLRP2, NLRP4, NLRP7, NMBR, NME5, NME8, NMS, NMUR2, NOBOX, NODAL, NOL4, NOTO, NOXRED1, NPAP1, NPIPB15, NPIPB6, NPIPB7, NPIPB8, NPIPB9, NPTX2, NR0B1, NR6A1, NRIP3, NSUN4, NSUN7, NT5C1B, NT5C1B-RDH14, NT5DC4, NUDT10, NUDT11, NUF2, NUP155, NUP188, NUP210L, NUPR2, NUTM1, NUTM2F, NUTM2G, NXF2, NXF3, NXT2, OAZ3, OBP2A, OBP2B, OCM2, ODAD1, ODAD2, ODAD4, ODF1, ODF2, ODF4, OIP5, OLAH, ONECUT3, OOEP, OOSP2, OOSP3, OPLAH, OPN5, OR10A4, OR10A7, OR10D3, OR10J1, OR11A1, OR11H6, OR13C3, OR13D1, OR13G1, OR14A16, OR14A2, OR14J1, OR14K1, OR1C1, OR1E1, OR1E2, OR1F1, OR1G1, OR1J2, OR1K1, OR1N1, OR1R1, OR2AK2, OR2C3, OR2F1, OR2F2, OR2H1, OR2H2, OR2J2, OR2J3, OR2K2, OR2L2, OR2T27, OR2W1, OR3A1, OR3A2, OR4A16, OR4D1, OR4D6, OR4F16, OR4F21, OR4F29, OR4F3, OR4K1, OR4M1, OR4M2, OR4M2B, OR4N2, OR4N4, OR4N4C, OR4Q3, OR51A7, OR51I1, OR51S1, OR52A1, OR52D1, OR52E2, OR52E5, OR52E6, OR52L1, OR52N2, OR56A1, OR56A3, OR5AC2, OR5B21, OR5D18, OR5H1, OR5H6, OR5M11, OR5M8, OR5V1, OR6A2, OR6B1, OR6B2, OR6B3, OR6C2, OR6F1, OR6M1, OR6P1, OR6T1, OR7D2, OR7D4, OR7E24, OR8B12, OR8B2, OR8B3, OR8D1, OR8D2, OR8G1, OR8G5, OR9A4, OR9Q2, ORC6, OSCP1, OTOA, OTOG, OTOP2, OTUB2, OTUD6A, OVCH1, OVOL3, OXCT2, P2RX3, P3R3URF, P3R3URF-PIK3R3, PABPC3, PACRG, PAGE1, PAGE2, PAGE2B, PAGE3, PAGE5, PALM3, PALS2, PANX3, PAOX, PAPOLB, PAQR3, PAQR9, PASD1, PASK, PAX4, PBK, PBX4, PCDHA1, PCDHA7, PCDHA9, PCP2, PCSK4, PCYT1B, PCYT2, PDCL2, PDE4A, PDHA2, PDILT, PDXDC1, PDXK, PDZD9, PFKFB4, PFN3, PFN4, PGBDF, PGK2, PHF24, PHF7, PHKG2, PHOSPHO1, PIAS2, PIERCE1, PIH1D2, PILRB, PIWIL1, PIWIL2, PIWIL3, PIWIL4, PJVK, PKD1L3, PKD2L2, PKDREJ, PKMYT1, PLAAT1, PLAAT5, PLAC8L1, PLCH1, PLCZ1, PLD6, PLEKHG4, PLK1, PLK4, PLPPR5, PLSCR2, PMFBP1, PMIS2, PNLDC1, PNMA5, PNMA6E, POC1A, POLR2D, POM121L12, POM121L2, POTEB, POTEB2, POTEB3, POTEC, POTED, POTEE, POTEF, POTEH, POTEI, POTEJ, POTEM, POU2AF2, POU4F2, POU5F2, PP2D1, PPEF1, PPM1E, PPM1G, PPM1J, PPP1R2B, PPP1R2C, PPP1R36, PPP1R42, PPP3R2, PPP4R3C, PPP4R4, PRAME, PRAMEF1, PRAMEF11, PRAMEF12, PRAMEF13, PRAMEF2, PRAMEF20, PRC1, PRDM14, PRDM7, PRDM9, PRKACG, PRKAR2A, PRM1, PRM2, PRM3, PRMT2IP, PRND, PROCA1, PROK1, PRPH, PRPS1L1, PRPS2, PRR19, PRR20A, PRR20B, PRR20C, PRR20D, PRR20E, PRR22, PRR23A, PRR23B, PRR23C, PRR23E, PRR29, PRR30, PRSS12, PRSS21, PRSS37, PRSS38, PRSS41, PRSS48, PRSS50, PRSS51, PRSS54, PRSS55, PRSS58, PRY, PRY2, PSAPL1, PSKH2, PSMA8, PSMC3IP, PSMG1, PSORS1C1, PTCH2, PTH2, PTPN20, PTTG1, PTX4, PXT1, PYDC2, QRICH2, RAB11FIP5, RAB41, RAD21L1, RAD51, RAD51AP2, RAD54L, RAD9B, RADIL, RAE1, RALGPS2, RANBP17, RASGEF1C, RBAK-RBAKDN, RBM44, RBM46, RBMXL2, RBMXL3, RBMY1A1, RBMY1B, RBMY1D, RBMY1E, RBMY1F, RBMY1J, RDM1, REC114, REDIC1, REEP1, REEP6, REXO5, RFPL3, RFPL4A, RFPL4AL1, RFPL4B, RFX2, RFX3, RFX4, RGPD1, RGPD2, RGPD3, RGPD4, RGPD8, RGS22, RGSL1, RHOXF1, RHOXF2, RHOXF2B, RIBC1, RIBC2, RIMBP3, RIMBP3B, RIMBP3C, RIMS4, RLN3, RMI2, RNASE11, RND2, RNF113B, RNF133, RNF138, RNF148, RNF151, RNF157, RNF17, RNF19B, RNF212B, RNF32, RNFT1, ROPN1, ROPN1B, ROPN1L, RPA4, RPGRIP1, RPL10L, RPL26L1, RPL39L, RPS4Y2, RSPH10B, RSPH10B2, RSPH14, RSPH6A, RSPH9, RTL9, RTP1, RTP2, RUVBL2, SAC3D1, SAGE1, SALL4, SAMD15, SAMD4A, SAP130, SAP25, SATL1, SAXO1, SAXO4, SAXO5, SAYSD1, SBNO1, SCAND3, SCGB2B2, SCN10A, SCP2D1, SCYGR10, SDK2, SDR42E2, SEBOX, SEC14L4, SEL1L2, SELENOV, SENP1, SENP8, SEPTIN12, SEPTIN14, SERPINA5, SETD9, SETSIP, SFMBT1, SGO2, SH2D5, SH2D6, SH2D7, SH3GL3, SH3TC2, SHARPIN, SHC4, SHCBP1, SHCBP1L, SHOC1, SIGLECL1, SIMC1, SIRPD, SKA1, SKA3, SKOR2, SLC15A5, SLC1A6, SLC22A14, SLC22A16, SLC25A19, SLC25A2, SLC25A21, SLC25A31, SLC25A41, SLC25A52, SLC26A8, SLC2A14, SLC30A3, SLC35E4, SLC35G3, SLC35G4, SLC35G5, SLC35G6, SLC36A3, SLC44A5, SLC4A8, SLC52A3, SLC6A16, SLC7A4, SLC9B1, SLC9C1, SLC9C2, SLCO6A1, SLFNL1, SLX4, SMC1B, SMCO2, SMCP, SMIM2, SMIM21, SMIM23, SMIM41, SMIM47, SMIM9, SMKR1, SOCS7, SOFU1, SOHLH1, SOHLH2, SOX1, SOX11, SOX3, SOX30, SOX5, SP7, SPA17, SPAAR, SPACA1, SPACA3, SPACA4, SPACA5, SPACA5B, SPACA6, SPACA7, SPACA9, SPACDR, SPAG17, SPAG5, SPAG6, SPAG8, SPAM1, SPANXA1, SPANXA2, SPANXB1, SPANXC, SPANXD, SPANXN1, SPANXN2, SPANXN3, SPANXN4, SPANXN5, SPATA1, SPATA12, SPATA16, SPATA17, SPATA18, SPATA19, SPATA21, SPATA22, SPATA24, SPATA25, SPATA3, SPATA31A1, SPATA31A3, SPATA31A5, SPATA31A6, SPATA31A7, SPATA31D1, SPATA31D3, SPATA31D4, SPATA31E1, SPATA31F1, SPATA31F3, SPATA31G1, SPATA31H1, SPATA32, SPATA33, SPATA4, SPATA45, SPATA46, SPATA6, SPATA7, SPATA9, SPATC1, SPATS1, SPDL1, SPDYA, SPDYC, SPDYE1, SPDYE2, SPDYE2B, SPDYE3, SPDYE4, SPDYE5, SPDYE6, SPEF1, SPEM1, SPEM2, SPEM3, SPESP1, SPMAP1, SPMAP2, SPMAP2L, SPMIP1, SPMIP10, SPMIP11, SPMIP2, SPMIP3, SPMIP4, SPMIP5, SPMIP6, SPMIP7, SPMIP8, SPMIP9, SPO11, SPPL2C, SPZ1, SRPK2, SRRM5, SRSF12, SRY, SSMEM1, SSTR3, SSU72L6, SSX1, SSX2, SSX2B, SSX2IP, SSX3, SSX4, SSX4B, SSX5, ST7L, STAG3, STAMBPL1, STARD6, STAT4, STIL, STK31, STK33, STK35, STK36, STK39, STKLD1, STPG1, STPG2, STPG3, STPG4, STRA8, SULT6B1, SUN3, SUN5, SURF2, SUSD3, SUV39H2, SWT1, SYCE1, SYCE1L, SYCE2, SYCE3, SYCP1, SYCP2, SYCP3, SYNGR4, SYT14, SYT16, TAAR2, TACC3, TAF11L10, TAF11L11, TAF11L12, TAF11L2, TAF11L5, TAF11L7, TAF1L, TAF5, TAF7L, TAFA3, TAS1R1, TAS2R1, TBATA, TBC1D21, TBC1D26, TBC1D28, TBC1D3, TBC1D3B, TBC1D3C, TBC1D3E, TBC1D3F, TBC1D3G, TBC1D3H, TBC1D3I, TBC1D3K, TBL2, TBPL1, TBX22, TCEAL5, TCF24, TCFL5, TCL1B, TCP10L, TCP11, TCP11X2, TDRD1, TDRD10, TDRD12, TDRD15, TDRD5, TDRD6, TDRD9, TEDC2, TEKT1, TEKT2, TEKT3, TEKT4, TEKT5, TEKTIP1, TEKTL1, TENT5D, TERB1, TERB2, TERT, TESMIN, TEX101, TEX11, TEX12, TEX13A, TEX13B, TEX13C, TEX13D, TEX14, TEX15, TEX19, TEX22, TEX26, TEX28, TEX29, TEX30, TEX35, TEX36, TEX38, TEX44, TEX46, TEX47, TEX48, TEX50, TEX51, TEX52, TEX53, TEX54, TEX55, TFDP3, TGIF2LX, TGIF2LY, TGM7, THSD8, TIAM2, TIGD4, TIMD4, TKTL1, TKTL2, TLCD3B, TLE4, TLE7, TLK2, TMC7, TMCO2, TMCO5A, TMEM130, TMEM190, TMEM191B, TMEM191C, TMEM202, TMEM210, TMEM215, TMEM217, TMEM225, TMEM225B, TMEM229A, TMEM232, TMEM239, TMEM247, TMEM270, TMEM275, TMEM31, TMEM89, TMEM95, TMIGD3, TMPRSS12, TMPRSS7, TMPRSS9, TNFSF4, TNP1, TNP2, TOMM20L, TOMM34, TOMT, TOP2A, TOPAZ1, TP53TG3, TP53TG3C, TP53TG3D, TP53TG3F, TP53TG5, TPBGL, TPD52L3, TPPP2, TPRX1, TPTE, TPTE2, TRAIP, TRIM17, TRIM36, TRIM37, TRIM39-RPP21, TRIM42, TRIM43, TRIM43B, TRIM49, TRIM49B, TRIM49C, TRIM6-TRIM34, TRIM60, TRIM61, TRIM69, TRIM71, TRIM75, TRIM77, TRIML1, TRIML2, TRIP13, TROAP, TRPC5OS, TRPC7, TSACC, TSBP1, TSGA10, TSGA10IP, TSGA13, TSKS, TSNAXIP1, TSPAN1, TSPAN16, TSPY1, TSPY10, TSPY2, TSPY3, TSPY4, TSPY8, TSPYL5, TSPYL6, TSSK1B, TSSK2, TSSK3, TSSK4, TSSK6, TTBK2, TTC12, TTC16, TTC21A, TTC23L, TTC29, TTC34, TTK, TTLL10, TTLL13, TTLL2, TTLL4, TTLL5, TTLL6, TTLL8, TTLL9, TUBA3C, TUBA3D, TUBA3E, TUBB4B, TUBB8, TUBB8B, TUBG1, TULP2, TXNDC2, TXNDC8, TXNRD3, TYSND1, UBE2L5, UBE2S, UBE2U, UBL4B, UBQLN3, UBQLNL, UBXN10, UGT3A2, ULBP1, ULBP3, UNC13C, UNC80, USP26, USP29, USP32, USP44, USP50, USP6, UTF1, UTS2R, VASH2, VCF1, VCX, VCX2, VCX3A, VCX3B, VCY, VCY1B, VN1R2, VN1R4, VRK3, VRTN, VSIG1, VWA3B, VWA5B1, WASF1, WBP2NL, WDR26, WDR53, WDR62, WDR64, WDR87, WDR88, WDR93, WDR97, WFDC10B, WFDC3, WFDC6, WNK3, WNT8A, XAGE1A, XAGE1B, XAGE5, XKR3, XKR9, XRCC2, YBEY, YBX1, YBX2, YPEL1, YY2, ZAN, ZAR1, ZAR1L, ZBBX, ZBTB20, ZBTB32, ZC2HC1B, ZC2HC1C, ZC3H11B, ZC3H11D, ZC3H14, ZCCHC13, ZCWPW1, ZDHHC19, ZDHHC23, ZFAND4, ZFHX2, ZFP42, ZFR2, ZIM3, ZMYND10, ZMYND12, ZMYND15, ZNF165, ZNF177, ZNF200, ZNF233, ZNF280B, ZNF385C, ZNF385D, ZNF473, ZNF474, ZNF475, ZNF479, ZNF487, ZNF534, ZNF541, ZNF560, ZNF578, ZNF648, ZNF677, ZNF679, ZNF683, ZNF695, ZNF705A, ZNF705B, ZNF705G, ZNF709, ZNF711, ZNF716, ZNF722, ZNF723, ZNF728, ZNF729, ZNF732, ZNF735, ZNF821, ZNF829, ZNF99, ZNRF4, ZPBP, ZPBP2, ZSCAN10, ZSCAN5A, ZSCAN5B, ZSCAN5C, ZSWIM2, ZWILCH, ZWINT, ZYG11A

Column: CPR-54-e13098-s010.xlsx-Table_S1-Table_S1_Human_spermatognial-specific_genes
Caption: > 1, P < .05, we focused on spermatogonia‐specific genes (n = 1631, Table **S1**)  Table S1  Click here for additional data file
Genes (1588): AAAS, AATF, ABCE1, ABCF1, ABHD10, ABHD12, ABRAXAS1, ACAA2, ACADM, ACAP3, ACOT7, ACTG1, ACTL8, ACTR10, ACTR1B, ACTR8, ACVR1B, ADA, ADGRL1, ADPRS, ADRM1, ADSL, AGAP1, AGAP3, AGGF1, AGPAT2, AHCY, AHSA1, AIFM1, AIMP1, AIP, AK5, AKIRIN2, AKR1A1, AKR1B1, AKTIP, ALDOA, ALG3, ALKAL2, ALKBH5, ANAPC11, ANAPC15, ANKRD27, ANKRD37, ANP32B, ANXA11, ANXA7, AP1AR, AP1S1, AP3D1, AP3M2, APBA2, APBB1, APEX1, APLP1, APLP2, APOO, APRT, ARF3, ARF5, ARFGAP3, ARFGEF1, ARHGAP29, ARHGDIG, ARHGEF26, ARHGEF33, ARID3B, ARL3, ARL5A, ARL6IP4, ARMC6, ARPC1A, ARPC3, ARPC4, ARPC5, ARPP19, ARRDC4, ASAP1, ASB9, ASCC1, ASCL2, ASF1A, ASNS, ASNSD1, ASPM, ASPSCR1, ASZ1, ATAD2, ATAD3A, ATE1, ATG101, ATG14, ATG16L1, ATG4B, ATG5, ATIC, ATOX1, ATP1B3, ATP2B1, ATP5F1A, ATP5F1E, ATP5MC2, ATP5MC3, ATP5ME, ATP5MF, ATP5MG, ATP5MJ, ATP5PD, ATP5PO, ATP6V0B, ATP6V1E1, ATP6V1G1, ATP6V1H, ATXN10, ATXN3, AZI2, AZU1, B3GALT6, B4GALT2, B4GALT3, BABAM1, BACC1, BAG6, BAIAP2, BAIAP2L1, BANF1, BARD1, BARX1, BAZ1B, BBLN, BCAP31, BCCIP, BCL7B, BCLAF1, BEND4, BFSP1, BIN1, BIRC2, BLMH, BLVRA, BMPR1B, BMS1, BNIP3, BOK, BOP1, BRAT1, BRD7, BRI3, BRIX1, BRMS1, BRMS1L, BSG, BTF3, BTG3, BUB3, BUD23, BUD31, BYSL, BZW1, C12orf75, C15orf61, C19orf53, C19orf84, C1QBP, C1QTNF12, C1QTNF4, C1orf35, C1orf50, C22orf39, C6orf136, C6orf62, C9orf78, CAB39, CACYBP, CALHM6, CAMSAP1, CAMTA1, CAPG, CAPRIN2, CASC3, CASP7, CBL, CBR4, CBX1, CBX3, CCAR2, CCDC106, CCDC107, CCDC112, CCDC117, CCDC12, CCDC127, CCDC167, CCDC172, CCDC34, CCDC59, CCDC88C, CCM2, CCNB1, CCNB1IP1, CCNI, CCT2, CCT3, CCT4, CCT5, CCT6A, CCT7, CCT8, CD164, CD9, CDC123, CDC16, CDC34, CDC37L1, CDC42, CDC42SE2, CDCA4, CDCA7L, CDK11A, CDK11B, CDK17, CDK2AP1, CDK2AP2, CDT1, CELF1, CENPF, CENPH, CENPK, CENPQ, CENPV, CEP131, CETN2, CHAF1A, CHCHD2, CHCHD4, CHD7, CHEK1, CHEK2, CHIC2, CHLSN, CHMP2B, CHN1, CHTF18, CHTF8, CHTOP, CHURC1, CIAO1, CIAO2B, CIB1, CIB2, CKAP2, CKS1B, CKS2, CLN6, CLOCK, CLPP, CLPTM1L, CLSPN, CLTA, CLTB, CMAS, CMSS1, CNBP, CNFN, CNIH4, CNOT2, CNOT3, CNOT7, CNPPD1, CNTNAP2, COA6, COG2, COMMD5, COMMD6, COMMD9, COP1, COPB1, COPG2, COPS3, COPS4, COPS6, COPS7A, COPS7B, COPS8, COPS9, COQ7, COQ8A, COTL1, COX14, COX20, COX4I1, COX5B, COX6A1, COX7A2L, COXFA4, CPEB1, CPVL, CREBRF, CRIP2, CRLF3, CSDE1, CSE1L, CSNK1G3, CSNK2A1, CSNK2A2, CSRP2, CTAG2, CTCFL, CTNNBIP1, CTPS1, CTXN1, CUL4A, CWC15, CYFIP1, DAB2IP, DAZL, DBN1, DCAF12, DCAF13, DCAF4L1, DCAF4L2, DCTN3, DCTN4, DCTN6, DCTPP1, DCUN1D5, DCXR, DDB1, DDHD2, DDOST, DDX18, DDX24, DDX43, DDX46, DDX49, DDX5, DDX50, DDX6, DEAF1, DEDD2, DEK, DENND2C, DENND6B, DGAT2, DGKD, DGUOK, DHPS, DHX9, DKC1, DLD, DLGAP4, DLL3, DLX5, DMAP1, DMRT1, DNAJA2, DNAJB6, DNAJC1, DNAJC15, DNAJC7, DNAJC9, DND1, DNTTIP2, DPEP3, DPF2, DPPA2, DPPA4, DPYSL2, DRAP1, DSCC1, DSTN, DTD1, DTNB, DTYMK, DUSP22, DUSP23, DUSP5, DUT, DYNC1H1, DYNC1LI1, DYNC2I2, DYNLL1, DYRK1A, E2F1, E2F6, EBNA1BP2, ECHS1, ECSIT, EDF1, EEF1B2, EEF2, EGFL7, EGR4, EIF1, EIF1AY, EIF1B, EIF2A, EIF3D, EIF3F, EIF3G, EIF3H, EIF3J, EIF3L, EIF3M, EIF4A3, EIF4EBP2, EIF5, EIF5A, ELAVL2, ELK3, ELOB, ELOC, EMC6, EMG1, EMX1, ENDOV, ENHO, EPB41, EPB41L5, EPC1, EPCAM, EPN1, EPN2, ERCC3, ERI1, ERICH1, ERP29, ERVK3-1, ESCO2, ESX1, EVI5, EVL, EXOC1, EXOC2, EXOSC1, EXOSC7, EXOSC8, EXOSC9, FABP5, FAM107B, FAM162A, FAM174C, FAM178B, FAM204A, FAM25G, FAM32A, FAM50B, FAM89A, FANCI, FARSA, FASTK, FBLN1, FBXO7, FBXW7, FGFR1OP2, FGFR3, FHL1, FHL3, FIP1L1, FIS1, FKBP1A, FKBP2, FKBP4, FKBP8, FMR1, FMR1NB, FNBP1L, FNDC10, FOXD1, FOXP4, FOXR1, FRG1, FSD1, FST, FTH1, FUNDC1, FYTTD1, G3BP1, G3BP2, GABARAPL2, GABRB3, GADD45GIP1, GAGE1, GAGE12H, GAGE13, GAGE2A, GAL, GALNS, GAN, GAPDH, GARRE1, GATAD2A, GCAT, GCC2, GCNT2, GDI1, GDI2, GET3, GID8, GIGYF1, GLRX3, GLRX5, GMDS, GNAI1, GNAI3, GNB2, GNL2, GNL3, GNPTAB, GOLGA5, GOLGA7, GOLIM4, GPATCH11, GPBP1, GPBP1L1, GPC4, GPS1, GPS2, GPX1, GRB2, GRN, GRPEL1, GRSF1, GSDMD, GSPT1, GTF2E2, GTF2F2, GTF2H5, GTF3A, GUK1, H1-1, H1-2, H1-3, H1-4, H1-6, H2AC1, H3-3A, H4C3, HACD4, HAT1, HAUS1, HAUS8, HBA1, HBA2, HCFC1R1, HDAC2, HDAC5, HDDC2, HDHD5, HDLBP, HEBP2, HECTD1, HELLS, HENMT1, HERC5, HES4, HES6, HEY1, HIC2, HIGD2A, HMGA1, HMGB1, HMGB2, HMGB3, HNRNPA2B1, HNRNPAB, HNRNPDL, HNRNPF, HNRNPH2, HNRNPH3, HNRNPM, HOXB7, HOXC9, HPRT1, HPS4, HRAS, HSF2, HSP90AA1, HSP90AB1, HSPA4, HSPA8, HSPA9, HSPB1, HSPD1, HSPE1, HSPH1, HTATSF1, HYAL2, ID1, ID4, IDH2, IDH3B, IER3IP1, IFT25, IGF2BP1, IGFBP2, IGLON5, IL13RA1, ILF3, ILKAP, IMP3, IMP4, IMPA2, IMPACT, IMPDH1, IMPDH2, INCA1, INPP5F, INSIG1, INTS10, INTS8, IRF2BPL, ITGB1, ITPRID2, ITSN1, IWS1, JARID2, JOSD1, KANSL1, KARS1, KCNQ2, KCTD13, KCTD2, KDM1A, KDM1B, KDM2B, KIF20B, KIF22, KIF3A, KIFAP3, KLC1, KLC3, KLF11, KLF7, KLHL12, KLHL35, KMT2B, KNL1, KNOP1, KPNA2, KRR1, KRT18, KRT8, L1TD1, LAGE3, LAMP1, LAMTOR4, LAMTOR5, LARP7, LBR, LCMT1, LDHB, LENG1, LIG1, LIMK1, LIN7B, LLGL2, LMO4, LNX2, LPIN2, LRIF1, LRIG1, LRPPRC, LRRC40, LRRC42, LSM1, LSM12, LSM2, LSM3, LSM4, LSM5, LSM6, LSM7, LSM8, LUC7L2, LUZP4, LY6H, LY6K, LYPLA1, LYRM4, LZTS2, MAD2L1, MAFA, MAGEA1, MAGEA3, MAGEA4, MAGEA6, MAGEB2, MAGEC1, MAGEC2, MAGOHB, MAL2, MALSU1, MAN1A2, MAP1LC3B, MAP2K2, MAP2K7, MAP3K4, MAP4K4, MAP7D2, MAP7D3, MAPDA, MAPK1, MB21D2, MBD2, MCM3, MCM5, MCM6, MCM7, MCMBP, MCRIP1, MCRS1, MCUB, MCUR1, MDH1, MDN1, ME2, MEAF6, MED10, MED16, MED19, MED27, MED28, MED4, MED6, METRN, METRNL, METTL5, MFAP1, MFHAS1, MGME1, MGMT, MIB2, MICOS10, MIEN1, MIER2, MIF, MIF4GD, MIIP, MIMS1, MIPEP, MIS18A, MIS18BP1, MND1, MOB4, MOCS2, MORC1, MORC4, MPG, MPHOSPH10, MPHOSPH6, MPHOSPH8, MROH6, MRPL14, MRPL2, MRPL20, MRPL22, MRPL23, MRPL28, MRPL3, MRPL32, MRPL33, MRPL35, MRPL36, MRPL37, MRPL40, MRPL41, MRPL44, MRPL55, MRPS10, MRPS18B, MRPS23, MRPS5, MRPS6, MRPS7, MSL3, MT3, MTA3, MTF2, MTFMT, MTHFD2, MTMR14, MTMR3, MTPN, MTREX, MTX2, MXD4, MYBL2, MYCBP, MYL12A, MYL12B, MYO1B, MYO6, MYOM2, MZT2A, NAA10, NAA50, NAB1, NAE1, NANOS3, NAP1L4, NAPG, NARF, NASP, NAXE, NBN, NCS1, NDUFA1, NDUFA12, NDUFA2, NDUFA6, NDUFAB1, NDUFAF2, NDUFAF4, NDUFAF6, NDUFAF8, NDUFB10, NDUFB2, NDUFB6, NDUFB7, NDUFB9, NDUFS3, NDUFS4, NDUFS6, NDUFV1, NDUFV2, NEDD4L, NEFH, NEIL2, NEK3, NEK6, NELFB, NELFCD, NENF, NETO2, NFRKB, NFYB, NHERF2, NHP2, NICOL1, NIFK, NKAP, NKX6-2, NMB, NME1, NMU, NOC2L, NOC4L, NOL11, NOL7, NOP10, NOP53, NOP56, NOPCHAP1, NOTUM, NPB, NPM3, NPW, NR6A1, NRBF2, NRBP1, NRG2, NSFL1C, NSL1, NSUN5, NT5DC1, NT5DC2, NT5M, NTHL1, NUCLEOLIN, NUDC, NUDT1, NUDT14, NUDT15, NUDT3, NUDT7, NUP37, NUP50, NUP58, NUP93, NUTF2, NXT2, OARD1, OAZ1, OBI1, OOEP, OSBPL8, OST4, OSTF1, OTUB1, OXSR1, OXT, PABPC1, PABPC4, PACSIN2, PAFAH1B2, PAFAH1B3, PAGE1, PAGE2, PAGE2B, PAGE5, PAICS, PAK4, PALM, PALM3, PALS1, PARD3, PARK7, PARN, PARP1, PARP16, PARP2, PARVB, PASD1, PCBP2, PCNA, PCOLCE2, PCSK1N, PDAP1, PDCD10, PDCD2, PDCD2L, PDCD4, PDCD5, PDCD6, PDCD7, PDCL, PDCL3, PDHB, PDIA3, PDIA4, PDLIM1, PDLIM4, PELI2, PELP1, PEPD, PFDN1, PFDN2, PFN1, PGAM1, PHAX, PHB1, PHF13, PHF19, PHF5A, PHF6, PHF8, PHPT1, PIAS4, PIGH, PIGP, PIGT, PIM3, PITHD1, PITPNA, PIWIL2, PIWIL4, PKN1, PLAA, PLD6, PLEKHA5, PLEKHB2, PLPP2, PLPPR3, PLPPR5, PLRG1, PMAIP1, PMEPA1, PNMA5, PNPLA4, PODXL2, POLD2, POLE3, POLE4, POLR1C, POLR2A, POLR2C, POLR2F, POLR2H, POLR2J, POLR2K, POLR2L, POLR3D, POLR3G, POLRMT, POP7, POU3F1, PPA1, PPAN, PPDPF, PPFIA1, PPID, PPIL1, PPIL4, PPME1, PPP1CA, PPP1R8, PPP2CA, PPP2R1A, PPP2R2A, PPP2R3B, PPP3CB, PPP4C, PRAME, PRC1, PRDX1, PRDX5, PRELID1, PRIM1, PRKAG2, PRKCSH, PRKDC, PRKRIP1, PRMT1, PRPF6, PRPSAP1, PRR5, PSIP1, PSMA2, PSMA5, PSMA7, PSMB1, PSMB2, PSMB7, PSMC6, PSMD1, PSMD10, PSMD12, PSMD13, PSMD14, PSMD2, PSMG2, PSMG4, PTCD3, PTGES2, PTGES3, PTK2, PTMA, PTOV1, PTP4A3, PTPA, PTPN12, PTRHD1, PTS, PUF60, PVALB, PWP1, QDPR, RAB10, RAB14, RAB22A, RAB28, RAB4B, RAB5C, RAB6B, RABEP1, RABGGTA, RAC1, RAC3, RACK1, RAD1, RAD21, RAD23A, RAD50, RAD51C, RALA, RALBP1, RALY, RAMAC, RAMP1, RAMP2, RAN, RANBP1, RAP1B, RARS1, RASGEF1A, RASGRP2, RASSF3, RBBP7, RBBP8, RBFOX2, RBFOX3, RBKS, RBM17, RBM24, RBM25, RBM3, RBM38, RBM42, RBM46, RBM8A, RBMX, RBMX2, RBP4, RBPJ, RBX1, RCE1, RDX, REEP2, RERE, RESF1, REV1, REV3L, RFC3, RFK, RFLNB, RFNG, RFWD3, RGMA, RGS14, RHOA, RHOC, RHOXF1, RIF1, RIOK1, RMC1, RMI2, RMP64, RNASET2, RNF130, RNF167, RNF187, RNF2, RNF212, RNF214, RNF4, RNF7, RNH1, RNMT, RNPS1, ROMO1, ROR2, RP9, RPA2, RPF1, RPL11, RPL12, RPL14, RPL17, RPL18, RPL18A, RPL19, RPL21, RPL22L1, RPL23A, RPL26, RPL26L1, RPL27, RPL28, RPL3, RPL32, RPL35, RPL36, RPL37, RPL37A, RPL38, RPL4, RPL7A, RPL8, RPLP0, RPLP1, RPLP2, RPN1, RPN2, RPP21, RPP30, RPP40, RPS10, RPS12, RPS15, RPS16, RPS18, RPS19, RPS19BP1, RPS2, RPS20, RPS21, RPS23, RPS25, RPS26, RPS27, RPS28, RPS4Y1, RPS5, RPS6, RPS7, RPSA, RRAGD, RRBP1, RRP1, RRP9, RSBN1L, RSL1D1, RSL24D1, RTCB, RTRAF, RUVBL1, RWDD4, RYK, S100A10, S100A11, S100PBP, SAC3D1, SACK1D, SAFB, SAFB2, SAMD1, SAMD11, SAMM50, SAP18, SAP25, SBNO1, SCO2, SCT, SCX, SDAD1, SDC2, SDHA, SEC11C, SEC61G, SECISBP2, SELENOH, SEMA4D, SEPHS1, SERPINE2, SERPINI1, SESTD1, SET, SETD1A, SETD3, SF3A2, SF3B2, SF3B4, SGO1, SH2B2, SHKBP1, SHTN1, SIAH1, SIGIRR, SIPA1L2, SIVA1, SIX1, SKAP2, SKIC8, SKP1, SLBP, SLC25A1, SLC25A3, SLC25A39, SLC25A5, SLC39A4, SLC41A3, SLC52A2, SLF1, SLIRP, SLU7, SLX9, SMAGP, SMAP1, SMARCA4, SMARCA5, SMARCB1, SMARCC1, SMARCE1, SMC2, SMC3, SMC4, SMCO4, SMIM19, SMS, SMYD2, SNAPC1, SNAPC2, SNF8, SNRNP40, SNRPB, SNRPD1, SNRPD2, SNRPD3, SNRPE, SNRPF, SNRPG, SNU13, SNW1, SNX10, SNX2, SNX5, SNX6, SOD1, SOHLH1, SOX4, SPAG7, SPAST, SPATS2, SPATS2L, SPCS1, SPECC1, SPG21, SPHK1, SPI1, SPIN1, SPOCD1, SPRING1, SPSB3, SRM, SRP14, SRP54, SRP72, SRRM1, SRRM2, SRSF12, SRSF9, SSB, SSBP1, SSBP2, SSBP3, SSBP4, SSNA1, SSRP1, SSU72, ST13, STAMBP, STIP1, STK24, STK31, STOML2, STRAP, STRN3, STRN4, STX3, STXBP6, SUB1, SUCLG1, SUGT1, SUMO1, SUMO2, SUMO3, SUPT16H, SUPT5H, SURF1, SURF2, SUZ12, SVBP, SYF2, SYNGR3, TACC3, TADA3, TAF12, TAF15, TAF2, TAF4B, TAF5, TAF6, TAF7, TAF9B, TALDO1, TATDN1, TBCB, TBL1XR1, TCEA1, TCF15, TCF3, TCHP, TCP1, TDP2, TDRD1, TDRD12, TDRD9, TEAD1, TEAD4, TECR, TEDC2, TEX10, TEX15, TFAP2A, TFDP3, TGS1, THAP1, THAP4, THOC6, THRA, THYN1, TIMCC, TIMELESS, TIMM13, TIMMDC1, TJP1, TKT, TKTL1, TLE1, TLE5, TLK1, TLN2, TMA7, TMED2, TMEM123, TMEM134, TMEM147, TMEM14A, TMEM14B, TMEM14C, TMEM18, TMEM183A, TMEM219, TMEM258, TMEM63B, TMEM9, TMEM9B, TMPO, TMSB15A, TMTC4, TNFAIP8, TNIP2, TNNT1, TNPO1, TOMM22, TOMM34, TOMM40, TOP1MT, TOPAZ1, TOX4, TPM3, TPRN, TPT1, TPX2, TRAF3, TRAF7, TRAP1, TRAPPC2L, TRAPPC4, TRAPPC6A, TRIM71, TRIR, TRMT10A, TRMT112, TRMT6, TRPM4, TRUB1, TSEN34, TSFM, TSG101, TSN, TSNAX, TSPAN13, TSPAN33, TSPAN4, TSPY10, TSPY2, TSPYL5, TSPYL6, TSR3, TSSC4, TTC9C, TTF1, TTLL1, TUBA1B, TUBA1C, TUBB, TUBGCP2, TUFM, TUSC2, TWIST1, TXLNG, TXNDC17, TXNL1, TXNRD1, U2SURP, UAP1, UBA1, UBA2, UBA52, UBAC1, UBAP2, UBE2B, UBE2C, UBE2D3, UBE2E1, UBE2E2, UBE2E3, UBE2F, UBE2I, UBE2L3, UBE2T, UBL5, UBLCP1, UBN1, UBXN1, UCHL1, UFM1, UIMC1, UNG, UPP1, UQCC3, UQCR11, UQCRC1, UQCRC2, UQCRH, UROS, USB1, USO1, USP1, USP11, USP12, USP14, USP3, USP31, USP9X, UTF1, UTP11, UTP18, UTP4, UTP6, UXS1, UXT, VAMP2, VAMP3, VAPA, VAPB, VCP, VCX, VCX2, VCX3A, VCX3B, VHL, VIRMA, VMA21, VOPP1, VPS26A, VPS26B, VRK1, VTI1B, WAPL, WASF2, WBP4, WDR18, WDR33, WDR43, WDR45B, WDR47, WDR48, WDR5, WDSUB1, XAB2, XPC, XPNPEP1, XPO1, XPO5, XPOT, XRCC5, XRCC6, XRN2, YIF1A, YRDC, YTHDF2, YWHAB, YWHAE, YY2, ZBTB11, ZBTB24, ZBTB35, ZBTB43, ZC3H13, ZCCHC10, ZCCHC2, ZCWPW1, ZFAND2A, ZFAND2B, ZFAND6, ZFPM1, ZFYVE21, ZGLP1, ZMAT5, ZMYND19, ZNF217, ZNF236, ZNF267, ZNF281, ZNF414, ZNF428, ZNF511, ZNF518A, ZNF581, ZNF644, ZNF770, ZNF787, ZNF830, ZSWIM7, ZUP1
